Paper: PMC4330364
Gene lists read by software from the paper's tables and supplementary files (Rummagene). Names were converted to human gene symbols, whatever the organism studied; row order is not kept.

Column: supp_gku1402_nar-03067-a-2014-File009.xlsx-RTEL1_mass_spectrometry-Unnamed_1
Caption: SUPPLEMENTARY DATA
Genes (959): AAAS, AARS1, AARS2, ABCB10, ABCD3, ABCE1, ABCF1, ABCF2, ABHD10, ACACA, ACADM, ACAT1, ACBD3, ACLY, ACO2, ACOT7, ACOT8, ACSL1, ACSL3, ACTB, ACTBL2, ACTG1, ACTN1, ACTN4, ACTR2, ADAR, ADD1, ADD3, ADSS2, AFF4, AFG2B, AGO1, AGO2, AGO3, AGPS, AHCY, AIFM1, AIMP1, AIMP2, AK2, AKAP8L, ALDH18A1, ALDH1B1, ALDH1L2, ALDH2, ALDOA, ALDOC, AMOT, ANAPC1, ANAPC4, ANAPC5, ANAPC7, ANKRD28, ANKRD50, ANKRD52, ANLN, ANXA2, ANXA5, ANXA6, AP1B1, AP2A1, AP2A2, AP2B1, APEH, ARAF, ARCN1, ARFGAP2, ARFGEF1, ARFGEF2, ARFIP2, ARHGDIA, ARID3B, ARMC8, ARMCX3, ASAP2, ASNS, ATG7, ATIC, ATP1A1, ATP2A2, ATP2C1, ATP5F1A, ATP5F1B, ATP5F1C, ATP6V1A, ATXN2L, AURKB, BAG2, BAG6, BBS7, BEND3, BLVRA, BPNT1, BRAT1, BRCC3, BUB3, CAD, CAND1, CAND2, CANX, CAPRIN1, CAPZA1, CAPZA2, CAPZB, CARM1, CARS1, CBR1, CBR4, CCAR2, CCDC47, CCDC6, CCT2, CCT3, CCT4, CCT5, CCT6A, CCT7, CCT8, CDC27, CDC45, CDC6, CDC73, CDK1, CDK4, CDV3, CEP78, CHAF1A, CHD4, CHD8, CHTF18, CIAO1, CIP2A, CKAP4, CKAP5, CKB, CKMT1A, CLIC1, CLPP, CLTC, CNN3, CNOT1, CNOT10, CNOT12, CNOT2, CNOT6L, CNOT8, COIL, COPA, COPB1, COPB2, COPG2, COPS3, CPNE3, CPSF1, CPSF2, CPSF3, CPSF6, CPSF7, CS, CSDE1, CSE1L, CTNNA1, CTNNB1, CTPS1, CTPS2, CTU1, CUL1, CUL3, CUL4A, CUL5, CYB5R3, CYFIP1, CYRIB, DARS1, DARS2, DBN1, DCAF7, DCD, DCP1A, DCP1B, DCTN1, DDB1, DDOST, DDX1, DDX17, DDX20, DDX21, DDX39A, DDX3X, DDX41, DDX42, DDX5, DDX50, DDX51, DDX6, DERA, DHX15, DHX40, DHX9, DIAPH2, DIMT1, DIS3, DLAT, DNAAF5, DNAJA1, DNAJA2, DNAJA3, DNAJB1, DNAJB11, DNAJB12, DNAJB6, DNAJC10, DNAJC13, DNM2, DOCK7, DRG1, DRG2, DSP, DYNC1H1, DYNC2H1, ECH1, ECPAS, EDC4, EEF1A1, EEF1D, EEF1G, EEF2, EFTUD2, EHD1, EHD4, EIF2A, EIF2B4, EIF2B5, EIF3A, EIF3C, EIF3H, EIF3K, EIF3L, EIF3M, EIF4G1, ELAC2, ELAVL1, ELP1, EMD, EML3, ENO1, EPRS1, ERCC2, ERLIN1, ERLIN2, ERP29, ESYT1, ESYT2, ETFA, EXD2, EXOSC2, EZR, FABP5, FAHD2A, FANCD2, FANCG, FANCI, FAR1, FARSB, FASN, FASTKD1, FBL, FBXO22, FDFT1, FECH, FIGNL1, FIRRM, FLNA, FLNB, FLNC, FMR1, FUBP1, FUBP3, G3BP1, G3BP2, GAK, GALK1, GANAB, GAPDH, GAPVD1, GART, GBF1, GCN1, GDI1, GEMIN4, GEMIN5, GET4, GFPT1, GFPT2, GLMN, GLO1, GLUD1, GNB1, GNB2, GNL3, GNPDA1, GOLGA2, GOT1, GOT2, GPHN, GPRASP2, GSK3B, GSTP1, GTF2I, GTF3C1, GTF3C5, H2BC3, H4C1, HACL1, HACL2, HADHA, HCFC1, HDAC1, HDLBP, HEATR1, HEATR5B, HIP1R, HK1, HK2, HLA-B, HLTF, HMMR, HNRNPA1, HNRNPA2B1, HNRNPA3, HNRNPC, HNRNPCL1, HNRNPD, HNRNPDL, HNRNPF, HNRNPH1, HNRNPH2, HNRNPK, HNRNPL, HNRNPM, HNRNPR, HNRNPU, HNRNPUL1, HNRNPUL2, HOOK1, HOOK3, HPRT1, HSD17B10, HSD17B12, HSD17B4, HSD17B8, HSP90AA1, HSP90AB1, HSP90B1, HSPA1A, HSPA1L, HSPA2, HSPA4, HSPA4L, HSPA5, HSPA6, HSPA8, HSPA9, HSPBP1, HSPD1, HSPH1, HTT, HUWE1, HYOU1, IARS1, IARS2, IDE, IFT122, IGBP1, IGF2BP1, IGF2BP2, IGF2R, ILF2, ILF3, INTS1, IPO13, IPO4, IPO5, IPO7, IPO8, IPO9, IQGAP1, IQGAP2, IQGAP3, IRAK1, IRS4, ISOC1, JUP, KARS1, KCTD15, KCTD3, KDM1A, KDM5C, KDM6A, KHSRP, KIF20B, KIF2C, KIF4A, KIF5B, KIF7, KIFC1, KLHL13, KLHL26, KLHL9, KNTC1, KPNA1, KPNA2, KPNB1, KRT1, KRT10, KRT13, KRT14, KRT16, KRT17, KRT2, KRT31, KRT32, KRT33A, KRT33B, KRT34, KRT35, KRT36, KRT38, KRT4, KRT40, KRT5, KRT6B, KRT6C, KRT7, KRT75, KRT76, KRT77, KRT8, KRT81, KRT82, KRT83, KRT84, KRT85, KRT86, KRT9, L2HGDH, LARS1, LAS1L, LASP1, LDHA, LDHB, LETM1, LIG3, LMNA, LMNB1, LMNB2, LONP1, LRBA, LRPPRC, LRRC40, LRRC59, LTA4H, LTF, MACROH2A1, MAGED1, MAGED2, MAGED4, MAPRE1, MAT2B, MATR3, MCCC2, MCM10, MCM2, MCM3, MCM3AP, MCM4, MCM5, MCM6, MCM7, MCMBP, MDH1, MDH2, MDN1, MED12, MED17, MED24, MIOS, MLEC, MMS19, MMS22L, MOV10, MPI, MPRIP, MRI1, MRPL4, MRPS31, MRPS7, MSANTD2, MSH2, MSH6, MSN, MTARC1, MTCL2, MTDH, MTHFD1, MTHFD1L, MTOR, MTR, MTREX, MYBBP1A, MYCBP2, MYH10, MYH11, MYH14, MYH9, MYO10, MYO1B, MYO1C, MYO1D, MYO5A, MYO6, MYO9A, NAA15, NACA, NAE1, NARS1, NAT10, NCAPD2, NCAPD3, NCAPG, NCBP1, NCDN, NCKAP1, NDUFS1, NDUFS3, NEFL, NEFM, NEK9, NET1, NF1, NFKB1, NHEJ1, NIF3L1, NIT2, NOCT, NOL11, NOMO1, NOP2, NOP56, NOP58, NPEPPS, NSDHL, NSF, NSFL1C, NSUN2, NUB1, NUBP2, NUBPL, NUCLEOLIN, NUDT21, NUFIP2, NUMA1, NUP107, NUP133, NUP155, NUP160, NUP205, NUP210, NUP85, NUP88, NUP93, NYNRIN, OAT, OGT, ORC1, OSBPL3, P3H1, P4HA2, P4HB, PA2G4, PABPC1, PABPC4, PACS1, PAICS, PAN3, PARK7, PARP1, PASK, PC, PCBP1, PCBP2, PCBP3, PCMT1, PCMTD2, PCNA, PDCD11, PDCD6IP, PDE12, PDHA1, PDHB, PDIA4, PDIA6, PDK3, PDS5A, PDXDC1, PES1, PFAS, PFKL, PFKM, PFKP, PGK1, PGM1, PHB1, PHB2, PHGDH, PIK3R4, PKM, PLEC, PLK1, PLS1, PLS3, PNP, PNPLA6, PNPT1, POLD1, POLD3, POLDIP2, POLE, POLR1B, POLR1C, POLR2A, POLR2B, POR, PPA1, PPFIA1, PPP1CA, PPP1CB, PPP1CC, PPP1R12A, PPP2CA, PPP2R1A, PPP2R1B, PPP3CA, PPP3CB, PPP6C, PPP6R1, PPT1, PRDX3, PRDX6, PREP, PRKCSH, PRKDC, PRMT1, PRMT5, PRPF8, PRPS1, PRPS2, PSAT1, PSMA1, PSMA3, PSMA4, PSMA5, PSMA6, PSMA7, PSMB3, PSMC4, PSMC6, PSMD1, PSMD10, PSMD11, PSMD12, PSMD13, PSMD2, PSMD3, PSMD6, PSMD7, PSME3, PSMG1, PTBP1, PTCD3, PUF60, PYCR1, PYCR2, PYGB, PYGL, RAB11B, RAB11FIP5, RAB14, RAB5B, RAB5C, RACK1, RAD18, RAD54L2, RADX, RAF1, RAI14, RANBP2, RANGAP1, RARS1, RBBP4, RBBP7, RBM14, RBM39, RBMXL1, RDX, RECQL5, RELA, RFC1, RFC2, RFC4, RFC5, RHOT2, RIF1, RIPK2, RIPK4, RMDN3, RNASEH2A, RO60, ROCK2, RPA1, RPAP3, RPL10, RPL10A, RPL13, RPL4, RPL5, RPL6, RPL7A, RPN1, RPN2, RPS2, RPS3, RPS3A, RPS4X, RPS5, RPS6, RPS8, RPSA, RRBP1, RRM1, RRP1B, RSL1D1, RTEL1, RUVBL1, RUVBL2, SAMHD1, SARM1, SARNP, SATB1, SATB2, SBF1, SCAF4, SCAMP3, SCFD1, SDHA, SEC16A, SEC22B, SEC31A, SEC63, SENP3, SERPINB6, SERPINH1, SET, SF3A1, SF3A3, SF3B1, SF3B2, SF3B3, SFPQ, SFXN1, SH3BP1, SHKBP1, SHTN1, SIPA1L1, SKIC2, SLC25A11, SLC25A12, SLC25A13, SLC25A5, SLC3A2, SMARCA4, SMARCA5, SMARCC1, SMARCC2, SMC1A, SMC2, SMC3, SMC4, SMG8, SMG9, SND1, SNRNP200, SNRPA, SNRPA1, SORD, SPAG5, SPAG9, SPART, SPTBN1, SPTLC1, SQSTM1, SRM, SRP68, SRPRA, SRPRB, SSB, SSRP1, STAG2, STAT3, STIP1, STK3, STK4, STOML2, STRAP, STRN, STRN4, STUB1, SUPT16H, SUPT6H, SYMPK, SYNCRIP, TACC3, TALDO1, TARBP1, TARS1, TARS2, TBC1D1, TBC1D15, TBC1D4, TBCD, TBK1, TBL3, TCAF1, TCF20, TCP1, TELO2, TFCP2, TFRC, THOC1, THOC2, THOC3, TIMM44, TIMM50, TK1, TKT, TLE3, TLN1, TMPO, TNPO1, TNPO2, TOMM40, TOP1, TP53BP2, TP53RK, TPI1, TPR, TRAP1, TRIM21, TRIM28, TRIM32, TRIM33, TRIOBP, TRMT1, TRMT2A, TRPS1, TRRAP, TSN, TSNAX, TSR1, TTC27, TTI1, TUBA1A, TUBA1B, TUBA1C, TUBA4A, TUBA8, TUBAL3, TUBB, TUBB2A, TUBB2B, TUBB3, TUBB4A, TUBB4B, TUBB6, TUBGCP2, TUBGCP3, TUFM, TYK2, TYMS, UACA, UBA1, UBA6, UBE2S, UBE3C, UBE3D, UBP1, UBR5, UCK2, UGGT1, UGGT2, UNC45A, UPF1, UQCRC1, UQCRC2, URB2, USO1, USP10, USP11, USP24, USP34, USP9X, VAPA, VARS1, VAT1, VCL, VCP, VDAC1, VDAC2, VDAC3, VIM, VPS11, VPS16, VPS18, VPS26A, VPS33A, VPS33B, VPS35, VPS4A, WDCP, WDR1, WDR37, WWP2, XIAP, XPO1, XPO5, XPOT, XRCC3, XRCC5, XRCC6, YME1L1, YTHDF2, YWHAB, YWHAE, YWHAG, YWHAH, YWHAQ, YWHAZ, ZBTB1, ZBTB10, ZBTB2, ZBTB39, ZC3H7A, ZFC3H1, ZMYM1, ZMYM2, ZMYM6, ZNF281, ZNG1A, ZW10
